Paper: PMC7306218 (part 2 of 2)
Gene lists read by software from the paper's tables and supplementary files (Rummagene). Names were converted to human gene symbols, whatever the organism studied; row order is not kept.

Column: peerj-08-9280-s001.xlsx-Sheet2-Table_S1_Differential_Genes_of_Dog_Recurrent_Infection_with_Hydatidosis
Genes (1291): SLC38A2 MDH1B POU4F2 CACNB3 DNTTIP1 C1QL3 ALG10 TMEM38A STARD4 LRFN5 IGDCC3 MSI2 RPLP1 CRX FBXO31 NLRP9 IL17F SFRP2 BCOR PANX3 MUC6 DNAI1 CHST4 HAUS2 PDYN NSMF NECTIN4 TUBB1 KCNS1 MYO5C ZC3H14 HAVCR1 DCDC2 TBX20 PCDHA13 INO80C ANXA2 KCNV2 DUXA AP2S1 ARL13B CHRNB3 CROT C1QTNF4 ATP5F1C LTBP2 CR2 PSME2 CAVIN4 IGSF11 FLT3 FAR2 OR51M1 ADAMTSL3 RAB6B DDX25 CLEC3A CNGA4 TNFRSF14 ODF1 PREPL SLC22A1 SASS6 TPD52L1 KLC3 MAOA CNGA2 NPPC LCN15 ZNF214 IL11 ADCY10 AADACL2 IP6K2 TBPL2 ST8SIA3 SERPINB11 NPHS2 CNDP2 SOHLH2 GLG1 OR8U1 GRIN2B BMP15 TSC2 RIBC1 PTPDC1 MPL NLRP10 ACTR1A OPALIN GIPR CHAD SYP OTOA CALM1 ZFYVE28 CDAN1 KCND1 PCDHA1 WDR88 CFAP58 SYVN1 FBXO17 PROC ACR FRMD4B ASIC5 SLC26A7 CYTL1 STXBP4 HCRTR2 SRA1 MEOX2 CST9L ACOT12 KLF5 CILP DESI2 C1QA ALPL MGAT4C BRD1 MS4A5 NFE2L1 FGF20 FBXL7 ACOT7 YIPF2 DNAJC3 CHCHD10 LYG2 RNF43 POU2F3 ELSPBP1 GRB14 PIM2 MMP26 PAQR3 CPS1 NDUFS5 ABAT SLC16A12 SNX12 BRCA1 MACC1 RAB3C CERS3 LHX5 CDX4 GPR143 SERPINA7 SLC2A11 HAPLN3 KRT23 SMCP ATP6V1C2 GRK3 DBX2 NANOG ST3GAL3 EML6 IFT56 MAPK12 SDR9C7 ATP12A KRT26 C8A PCDHGA3 GALNT1 CCT8L2 HEXD OTX2 IQCK RRAS SV2A CA11 PTK7 HDLBP PCSK1 LIPI AKAP4 CHRM5 SIRPB2 VAPA FMO3 RHO ADGRB2 DMAP1 TMIE IDH1 SLC41A1 RAX2 NTRK1 TMC1 ZCWPW1 CABP4 MC3R TRIM37 NOTUM SLC35B1 ELMOD3 DNAH6 MYL10 ZDHHC15 DKK2 CPA1 IQCF3 PACS1 KLHL10 WDR48 YTHDF1 EPHA7 CDH24 HOXC5 ZMYM3 LY6G5C PTCH2 SFSWAP CCDC97 EVI5L ATF4 CNKSR2 MFAP5 TRPV1 CSTA OR8B4 CFAP45 F13B OMD PSMB11 CCNG2 VGLL1 NCOA1 CHODL MSH4 CPT2 ARMC3 TTC9B RABIF ZNF804B OPRL1 CALHM3 ZXDC TDO2 NDST4 KCNJ10 LYZL1 OTUD6A SVIL USP48 CAPN7 PDLIM1 KRT9 HNF4G OR6M1 DNAAF11 AMZ2 FSTL4 HBG2 PDZD2 GSTA3 AQP6 ATP6V0C ATG10 SCN1B SGCB BAAT TMEM183A AADACL3 KCNMB2 DGKI CA10 IL1R1 ADAM32 FUT1 ZDHHC19 IRX2 STK32B PTPRO FGG DMAC2 TFPI2 SNX21 MAN1A1 RAB10 IL4 RSPH1 TGFB2 RADIL TAF6 VSTM2L PMCH LRRTM2 KCNJ4 NPAS4 SDC3 SAMD3 HS3ST2 SYT14 ZNF385D RSPO1 LHX1 ZMYM4 CCDC7 FRMD3 LEPR SLC4A1 RXFP2 TMEM132B TESMIN THRAP3 PRPH2 PEF1 DDT ITGAM KCNJ5 TAT FSCN1 ACADM ABHD14B NELL1 ATP13A4 KAZALD1 DDX11 CDH2 LIPG TAS1R1 HARBI1 PPP2R2C NMS SEZ6 PFN4 GRAMD1A LRRN3 TNFRSF11A GMEB1 KLHL6 CHRNA3 ESR2 OR5M3 ACSL6 KLHL12 KLK7 TENM1 BBS9 UBE2N RIC3 GFER CBX8 SNAI1 LRRK1 BCL2L13 CDC42 GSN PROX1 GAD1 SFXN5 WNT3A FAU SLC49A3 DOK6 PLAAT5 NKAIN4 LDAF1 ODAD1 ACSM2A DOCK7 FBXO46 ZNF362 CCDC62 MCFD2 DCDC1 CACNA2D4 MTF2 ZNF385C FOXF1 MAB21L1 THRSP GNGT1 BCL9 MSTN B3GALT1 CALM3 WDR87 TUT4 ELOVL3 NIPAL3 KRR1 DEFB1 OPTC RASD1 OPN5 NLGN3 CD164 NIF3L1 LCN12 DBNDD1 COMMD6 AGAP2 LRRC2 CSMD3 RIBC2 RBM22 PPP4C EIF5A2 GSTK1 GJC1 ADAM18 LTBP4 C1QTNF3 NLGN2 HADHB CAPN6 CMYA5 SLC16A2 HOXB1 MAGEB1 GRIK4 FOXI3 CHPT1 RABL3 S1PR2 CCDC38 IL10RB PJVK WDR37 PLA2G4D XYLB CLDN7 AMIGO1 PCGF1 ARMC6 ANKRD29 CDC23 GPAM SPZ1 NRG3 ZNF774 PPP1R14C LHFPL7 GNB4 CCNI FBH1 TYRP1 ULK3 TREX1 INSL6 CAMK1G BPIFB6 PRMT8 USP50 DNAJC12 SLC35C1 RO60 PIAS4 WFDC8 GYS2 PKDREJ ZMYND12 XYLT2 ENAM GBX1 ATP1B4 PDE4DIP PODXL2 MPPED2 SCN9A PRUNE1 NCK2 EGFR SGSM1 HEMGN PLSCR3 FPR2 TRPC6 SPRYD3 HPCA SMPD1 GORAB KRT73 HIGD2A GCNT4 ICAM4 NFATC2 TOR2A APOLD1 PTGIS PRKAR1A RNF25 EFNB3 TRIM66 ARX PFKP PTGR1 YJU2 ACOD1 CFAP52 PI3 LGI2 TNNI2 BRIP1 PNPLA1 TAF10 KCTD9 NINJ2 TERB1 FGF14 DEFB105A MYO18B MTMR14 VSX1 RBM45 PRCC CATSPER3 CEP192 INTU ZNF287 PSMD4 JPH4 GABRA2 TLX1 CADM2 PGGT1B PIWIL2 GDAP1 SFTPD IGSF22 CFAP44 CACNA2D1 ASB14 CCDC110 DRD5 FGFR1OP2 PDCL2 APOBEC2 PHOX2B MAN1C1 LHX6 EFNB1 ADAMTS9 DMRT1 IL36B SMAD6 PGK2 FGF5 NKIRAS2 NOMO2 TUB KIF5B PPP1R42 INA TNNT3 GALNT12 CLTRN PLIN4 MYLK4 SLC6A3 GTPBP1 CTCFL TTN SULT6B1 CLVS2 GPR137C IL20 CPXM2 SCUBE2 CLUL1 UBXN6 STOX1 MYOM3 IRF3 GABRP USP26 GBA3 AFG3L2 ODF2 LDLRAP1 CATSPER1 INMT FDFT1 MYBL1 SOX30 SPAG6 CNTN1 LCMT1 ATP4B SLC48A1 LRRC8E CNGB3 RGS9 SLC26A9 SPACA3 WDR72 PRPF40A KRT72 DNAJC5B SGCG CMTM1 CELF5 TEX101 SPEF2 TMPRSS11D TNFSF4 IL1B DNTT TDRD6 AQP4 IRS4 SKP2 CDH8 RAB3A ZNF710 GFRAL SAAL1 LAMB4 MVP ADAM21 RFFL ATP1B2 KLK6 CD63 MSI1 SPCS2 LMOD3 HYAL4 HSPA4L ZRANB3 SAMD7 TFR2 COLGALT2 BEST1 CCDC137 KRT40 TRAPPC10 ANXA11 FGD1 OLFM1 ABCG4 CBY3 THUMPD1 COL25A1 CCDC60 FCGRT SPATA2 GNB1 NEMP1 BAALC CRP AIFM3 CWH43 ITGA4 KCNH1 GLB1 PRCD PRMT3 PSKH2 RSPH14 PRRG1 PRSS38 DNAH7 CNGA3 ZSCAN4 CD180 CACNA2D3 FBXO16 SMARCAL1 YIPF3 IL17RD SLC27A3 TP63 KLK13 GRAMD2A DUOXA2 SLC30A9 CSN2 COL10A1 ST6GALNAC5 N4BP2 PDILT DDX4 MAP3K14 NQO1 TCL1B LBX1 DSEL TAF7L ARMC7 KCTD2 ITGAD EDNRA GSTM3 OR4D5 TCL1A SLC9C2 NUP42 PTPRU CBLL1 BEND4 GYPA BCL7A GRM7 ATP6V0A2 LRRC4B CHRND RNASEK HECW1 SYNGR4 SARS2 KLK10 HAND1 PCDHA6 CASKIN1 STC2 TXNRD1 MYL2 NOS2 CALHM2 OR8K3 LGI1 CPA6 BRCA2 UCN3 PLD6 SLC25A41 KCNS2 VEPH1 CTRC RFX7 RHCG MLNR YPEL4 HESX1 ETV1 TMED10 RASL11B ELAVL4 CHRM4 ENPP5 RFX4 RAD9B EP400 CLCN6 GTF2E1 GPRC6A PDE6G CLDN18 IGF2BP1 UNCX GABRR1 PRR22 DNAJC6 CSNK2A2 GRHL2 RHOJ DRAM2 FAT3 STS MRPL54 EYS ARHGEF15 ELK3 OR4C12 CCDC73 PLD5 PEX7 MMP28 RAB11A OR5T1 ACTL7B HACL2 YWHAB DDB1 VIP CCDC77 SERPINA6 FSHR SLURP1 NAA40 MOBP IGHMBP2 RNF168 CLOCK CTNNA1 KLC2 WSCD1 ARHGEF4 THBS2 NPSR1 KATNB1 DNAI3 WDR17 PPAT RSPO3 ALLC CCNA1 STK31 SPAG17 PTH ANO4 FGF18 IL36RN ERBB4 NDUFB7 RPS6KA6 GDF3 DGKK SLC5A5 ADGRG6 SCLT1 ZIM2 WNT16 ABCF3 PKD2L1 PCGF3 RUFY1 CACNB2 NPTX2 FUT9 ASB13 ARPC3 GPAT4 RNASE10 EFCAB10 ZC3H12C RSPH4A TRAPPC3L PRSS37 SPECC1L DEFB127 RTEL1 TPH2 SLC25A29 SLC6A15 XRCC6 SLC25A44 ZNF385B ZNF451 OXER1 ATP6V0D2 SUCLG1 CYP2E1 PIH1D1 WDR47 CCDC102B TFAP2C MYBPHL CHIA PHOSPHO1 KLHL41 TBCEL ARSH GNAT1 VEZF1 TDG EPYC NODAL SHMT1 FGF12 NKD1 PDE7B ZC3H12B PDE8A VSTM2A KLK12 GPAT2 BCL6B MRS2 NSL1 CDH15 CAPRIN2 MAMDC2 ASGR1 PPP1R2 ZNF668 GLMN FOXP3 KIF6 PRKCB GRM8 EGFL6 TMEM200A GDF5 DCLK1 PKP1 TMEM225 MS4A7 MAP3K19 MED23 GNG7 USPL1 PGM2L1 FREM2 OAZ1 SPAG7 AP2A2 OR8D2 CGNL1 EYA1 LTBP1 CARM1 GPR176 STXBP2 HOXA9 IL18BP DCBLD1 SH3RF2 MOCS2 GRIA1 WBP1 ST8SIA6 UBA5 HTR3A CCDC116 HTR3E SELENOW CCKAR TRIM55 CCL7 CPA4 LLGL1 PROCA1 MED24 SPEG AP4B1 QRFPR TNMD PPP4R4 HEPHL1 MTRF1L EYA2 ALAD USP4 SPATA4 JDP2 LRRTM1 ABCC12 CCDC30 CHST9 PI15 LPIN1 RANBP6 GLRA1 CNTNAP5 TTC27 ASIP PCDHB3 TDRKH RRAGB USP36 GTF2H2 MAGEB5 AADACL4 GKAP1 DCP2 CDKL1 GDAP1L1 F8 AHI1 ZNF165 TBX4 ZC4H2 ZFAT KCNH8 DRC9 HRH4 SLC38A4 SERPINB10 CD70 RP1 WNT10B METTL2B GOLGA3 SNX31 GTF2IRD1 SLC22A2 CREB3L1 ZNF606 CPNE4 LDHC CHD6 RFWD3 DLX5 MEA1 FRMD7 GPR4 ADAMTS14 PRR5L CLN8 CCR7 SIT1 RAD17 AP3M2 UNC5D AWAT1 SNX20 ZNF483 ACTL9 LIM2 KEAP1 HPS4 RAP2C SWAP70 ZCCHC10 NIPA2 LGI3 SYT17 KLK9 FKBP6 COPB2 LRGUK S100A10 HEATR5B HADHA SPEM1 MEPE BIN3 TMPRSS11F TBC1D21 R3HDM2 KIF1A FBXL18 GALNT10 LHX3 ANKRD33B GGCX KATNAL2 ESAM SMARCC1 LEMD3 CLDN17 LMBR1L PCDH19 SV2B NTAN1 MYH2 PRAME CNTN3 WDR35 MMP20 FGB EPB42 PGRMC1 GJD2 AFG1L DDI1 WIPF1 ZDHHC5 TSHZ3 SLC35D3 FRMPD4 GABRA1 HOXC4 PURA EFHB PITX1 IRF8 ETFRF1 TRPM3 SPTBN4 ASZ1 ZIC5 PCDH9 GRIN1 TTPA DNAH8 DAG1 SLC9A7 NECTIN1 PNPLA5 MAP7D3 OR52E6 ALCAM CDHR3 DNAI4 MET LCTL MCHR1 CHAT IL5RA CHMP4C HMGXB3 TMEM209 PXDNL KCNJ1 RAB23 HERPUD1 MCHR2 CCDC70 PCYT1B ZFPM2 OR4A15 TEX11 TMPRSS11A WDR31 GABARAP JAKMIP2 TIAL1 ZNF646 F9 NR2E1 MOGS KIF3B DCAF8L2 SMARCA2 DDX43 KLHL4 GJB1 DSG4 SYT9 MYBPC1 SEC14L4 HTR2A TLK2 GNA12 PPP1R3C HCAR2 RTP1 RPA1 AMZ1 SPATA22 SIRPB1 FCSK DCT LRRC55 ILDR2 TEX13A LAMP1 VAMP4 PCDHA5 STEAP4 NGB GRAP HOXA13 PAX9 CAPZA3 VPS16 KCTD16 KPNA6 P2RX5 MED26 CRHBP PPP1R3A SLC17A3 PASD1 LGSN ACMSD RAD50 TMEM59L AMTN SLC25A3 UPK1B SORT1 PLAAT1 KLHL40 ADGRF1 C9 LHB KDM4A HTR3B FRMD6 TLR3 TMEM179B SLC2A12 DLGAP2 HS6ST2 PLN MRAP HDGF ELMOD1 CST11 RGS12 ECHS1 KIF14 UCHL3 MAP6 LRRTM4 BRI3 ALPK3 PDCL TBR1 IQSEC3 GLB1L2 STAC CDKL3 CTRB1 GPR87 CIRBP TRPV3 ABCD2 USP44 PLCXD1 TBC1D14 IQSEC2 CHI3L1 PON1 LIPJ CHDH CAMKV SLC25A25 MSRA GAPDH NPAT BTBD1 MB RNF182 LGALS9 CRISP2 NME8 HFM1 ACTL6B ACTN2 MS4A6A RSBN1 TNPO2 MEF2A GPR141 TMEM190 CPB1 PRELID2 TLCD2 PCNT RGS22 CACNG6 ARFIP1 KPNA3 NRBP2 WIF1 KLK14 B3GNT9 CASQ2 DCST2 ART4 EHMT1 NTN3 OVCH2 ANKRD60 EFCAB6 OR2C1 POMC PCNX2 RNF181 HHIPL2 CD1B DNAH10 MYOT EPM2A MYF5 CERS6 PMF1 PDP1 WNT7A OR5J2 ODAM TSHR AGTR1 MCOLN3 MAEL CHEK2 TMEM168 SNTG2 CELF3 CLCF1 MICU3 MAOB ASB10 ELOB RERGL LRRN1 SERPINB7 HAUS7 CYB5R3 CALR3 SOBP ABCA9 KCNMA1 BEND6 MAP2 SMUG1 JPH3 USP21 LEPROTL1 RCOR2 NOXO1 MMP27 GEN1 TFAP4 SPRY4 LDOC1 CPLX2 CATSPERB

Column: peerj-08-9280-s007.xlsx-human-Unnamed_1
Caption: ncRNAs, we performed pivot analysis to predict the regulation relationships between TFs and modules (**Table S7**)  Pivot prediction of human hydatidosis module based on the regulation of transcription factors to genes  Click here for additional data file
Genes (109): TFAP2A LMX1B CEBPD ETV6 NR0B1 RELA ZNF24 FOXA3 AR KLF6 ZNF300 REST TRERF1 VDR TWIST1 ASH1L KLF4 NELFCD ESR1 TBP HOXB7 HDGF E2F3 GATA1 EZH2 CREB1 WT1 TSC22D3 BRCA2 SP1 SMARCA4 FOXM1 E2F4 SOX6 TBX21 CEBPA RFX1 ARNT NFKB1 PPARA NR4A1 NKX3-1 SNAI2 TFCP2 ING1 IRF3 SF1 ATF2 STAT2 HIF1A SNAI1 MYC NFIC SMAD4 CIITA KDM4B YY1 PARP1 NR2F1 EP300 SP4 EGR1 BRCA1 NR3C1 HIPK2 EPAS1 CEBPZ STAT1 HNF4G MEIS1 IRF1 FOSB VHL NR5A2 ABL1 NCOA6 FOSL2 E2F1 SMAD3 PROX1 ZBTB2 NUPR1 USF1 HSF1 MYBL2 FHL2 MED1 ING4 JUND NPM1 CREBBP YBX1 PTTG1 USF2 ZHX2 IRF9 XBP1 IKBKB ILF3 RELB KAT2B TP53 MYB KLF2 SMAD2 STAT6 CDX2 AATF ERCC2

Column: peerj-08-9280-s007.xlsx-dog-Unnamed_1
Genes (9): POU5F1 PITX2 NANOG STAT5B HDAC7 KDM4B ATF1 TP53 HDAC5

Column: peerj-08-9280-s002.xlsx-Sheet1-Table_S2_Protein_difference_quantitative_experiment_results
Caption: down-regulated were identified in human hepatic lesions and margins samples compared to control samples (**Table S2**)  Protein difference quantitative experiment results  Click here for additional data file
Genes (239): RAB35 FCN2 MASP2 EEFSEC AASS ENO1 EHD4 ECI1 C9 ALYREF UGT1A4 AK2 TXN ICAM1 EIF2S3 BTD SHBG SSC5D ARHGDIB C1QB LAMP1 BCHE GNG12 IGFBP3 ATP5F1C PON1 TMT1B PHYH NAGK TUBA1A RHOG GLYATL1 CRAT PRCP EIF3H JCHAIN KANK2 PRG4 TUBB1 CAPNS1 AKR1D1 ABHD10 ASGR1 GSTP1 TLN1 SRP14 APOB RDH16 UGT2B15 PSMD6 ALDH18A1 COXFA4 HSPE1 RAN FLNA TBCA CYP2C9 CTNND1 APOM NIPSNAP1 DSP APCS SERPINF2 CP RPL9 RHOA MFAP2 PRRC1 RBP4 SLC27A2 SGPL1 CYP3A4 ACTR1A C4BPA CSTB CUBN ACSL5 IGK ATRN PF4V1 FGL1 DPYSL2 AMBP C1QC APOH S100A11 SERPINA1 PFDN5 ITIH3 ATP5MG SRP9 F2 MSRA TNPO3 H3-7 ASGR2 HBB SPTBN1 SERPINC1 NADK2 SFXN1 TMX1 ARPC1B PCYOX1 MGST1 MGST3 F10 APOC3 GPLD1 APOA2 C4BPB MMUT SPCS2 SPR ARPC4-TTLL3 SEC61B ACOX2 NSF MTTP ITPR2 FCN3 LPA BSG C1QA LRG1 CLU VTN C1R DHTKD1 OSGEP GSN AK4 ETFDH F11 APOE APOC1 DCD ABHD14B ALDH1B1 TOMM70 ITIH2 SLC2A2 PGRMC2 VWF LYVE1 F9 REEP6 PGLYRP2 SF1 RPS6 TF C1S FGG SERPING1 APOA4 CLIC1 BAAT MYH10 TOR1AIP1 KLKB1 BDH1 ITIH4 ASL GGCX CYP1A2 FCGR3B MAOA ACSS3 PON3 CFI PAFAH1B2 FN1 CFHR1 NAAA ACLY CRP RPL7A EHHADH CD163 GALK1 GET3 GPT LUC7L2 STBD1 SLC27A5 ITGA1 HGFAC AZGP1 APOD APOA1 SERPIND1 ALDH4A1 NDUFV1 SPP2 RUVBL2 PROS1 CYBB C5 TMEM97 ACTG1 CA1 ME2 ALDOA SERPINA5 TAGLN2 PLG CPOX AFM HPX C1RL PECR RPS14 MYO1B PABPC1 GC CYCS SFXN5 SELENOP GPX3 MASP1 ISOC2 TPT1 SAA1 C4B CIAO1 MAPK1 CYP2C8 IQGAP1 HLA-B FCGBP NDUFA10 PFN1 M6PR CORO1A DYNLT1 CES2 FIS1 ALB OSBP
